Paper: PMC5209267
Source: Rummagene, which extracts columns of genes from supplementary tables. Genes are given as human symbols even where the study used another organism, and not in the table's order.

Column: nihms-819520.nxml--Gene; NIHMS819520-supplement-1.docx-0-Gene_name
Caption: the associations between body mass index and methylation at the five selected CpG sites (**Table 4**)  Top CpG hits associated with body mass index on the 450K array (N=181) which were not included on 27K array. Associations with BMI were confirmed by pyrosequencing using bisulfite-converted DNA left from the participants included on the 27k array (N=871)RPS6KA2ABCG1FSD2STK39CRHR2RPS6KA2(1bp upstream ofcg17501210)RPS6KA2(2 bp downstreamof cg17501210)ABCG1(1 bp downstreamof cg06500161)
Genes (5): CRHR2 STK39 ABCG1 FSD2 RPS6KA2

Column: NIHMS819520-supplement-1.docx-1-Closest_gene
Caption: < 0.05. Data pre-processing, normalization methods and quality control measures are detailed in the **supplementary material**
Genes (24): ZNF710 CHLSN DMTN SBNO2 SLCO3A1 PRR5L ABCG1 IL12B B3GNT7 SREBF1 ADORA2A BBS2 KDM2B HIF3A RALB VPS25 KLF13 PBX1 ZNF862 LGALS3BP RNF145 MYO5C CPT1A MAD1L1
